Source: Rummagene, which extracts columns of genes from supplementary tables. Genes are given as human symbols even where the study used another organism, and not in the table's order.

Genes (273): ACAN, ACSS3, ACTA2, ADAM8, ADGRV1, AMACR, AMY2A, AMY2B, ANGPT1, ANKRD1, ANXA1, APOD, APOE, AQP2, AQP4, AREG, ATM, ATP6V1C1, AVP, AVPR2, AZGP1, AZU1, B3GAT1, BAP1, BGLAP, BMP4, BRINP3, BST2, C1QB, C1R, C3, C3AR1, C5AR1, C7, CA9, CALB1, CALCA, CALCR, CAMP, CCL2, CCL3, CD164, CD200R1, CD38, CD44, CD48, CD53, CD74, CDH1, CDH11, CDH12, CDKN1A, CDKN2A, CDKN2D, CEBPA, CHGA, CHI3L1, CLDN18, CLDN4, CLU, COX6C, CP, CREB3L1, CRP, CSF1R, CSPG4, CTNNA3, CXCL12, CXCL8, CYP3A4, DCDC2, DKK1, DNTT, DPP4, EFNB2, EGR1, ELANE, ENG, ENPP3, ENTPD1, EOMES, EPHA6, EPHB4, FABP4, FBLN2, FBP1, FGFR3, FLRT2, FLT3, FLT4, FMO2, FN1, FOS, FSTL4, FTH1, FUT4, FXYD2, GAL3ST1, GATA3, GATA4, GCG, GFAP, GLUL, GPR160, GPRC5A, GREM1, HAL, HAVCR1, HIF1A, HINT1, HK2, ID3, IFI44L, IFIT2, IFNG, IGFBP7, IL10, IL1A, IL6, INS, IRAK3, IRF1, IRX5, ITGA1, ITGA9, ITGAE, ITGAM, ITGAX, ITGB1, JUN, KDR, KITLG, KLF6, KLK2, KLK3, KRAS, KRT14, KRT15, KRT17, KRT18, KRT19, KRT5, KRT7, KRT8, LAMA2, LAMC2, LEPR, LGALS1, LIN7A, LMNB1, LOXL4, LRP2, LTF, LYPD3, LYZ, MAG, MBP, MCAM, MGP, MLLT3, MMP9, MOG, MPL, MPO, MS4A3, MUC1, MUC2, MUC5AC, MYH11, MYT1L, NAMPT, NCAM1, NDRG1, NEO1, NFKB1, NGFR, NKX3-1, NPHS2, NRG1, NT5E, NTN1, NTNG1, OLIG2, ONECUT2, PARP1, PAX2, PAX5, PAX8, PCNX1, PCP4, PDCD1, PF4, PGC, PI3, PIGR, PLAT, PLEK, PLOD2, PLPP5, PROM1, PTCH1, PTPRC, PTPRZ1, RBP1, RBPJ, REL, RELA, RERGL, RET, RHOD, ROBO1, RUNX1, RUNX2, RYR3, S100A4, S100P, SAA1, SAMSN1, SCD, SCGB1A1, SCGB3A1, SCIN, SCNN1A, SDC1, SDS, SEMA3A, SERPINE1, SETD7, SHH, SIPA1L1, SIX2, SLC11A1, SLC1A2, SLC2A1, SLC39A6, SLC6A3, SMARCB1, SOCS2, SORCS1, SOX10, SOX4, SOX9, SPINK2, SPP1, SREBF1, STAT1, STEAP1, SYP, SYPL1, SYT1, TBX18, TFF1, TFF2, TFF3, TGFB1, TGFBI, TGM2, TIGIT, TIMP1, TLE4, TMPRSS2, TNF, TNFRSF11A, TOX, TP53BP1, TP63, TUBB3, TXNIP, UCHL1, VCAN, VEGFA, VIM, VPREB1
Column: cd-26-0012_supplementary_tables_s1-s16_suppst1.xlsx-Table_S5-Xenium_Probe_Panels

Paper: PMC13531001
